Paper: PMC8763317 (part 1 of 2)
Gene lists read by software from the paper's tables and supplementary files (Rummagene). Names were converted to human gene symbols, whatever the organism studied; row order is not kept.

Column: MO-018-D1MO00236H-s002.xlsx-Proteins_3_out_4_baits-Gene_names
Genes (283): RCOR1, HSPB1, KIF15, RCOR3, CD2AP, ZMYM3, TACC3, RUFY1, AKAP1, ZBTB9, WDR6, FAM193A, COPG2, OBI1, SEC23IP, POLH, BIRC6, MCCC1, FASN, NPAT, XRN1, BRCA2, NDUFA10, NEFM, RBBP8, RAD51, WWOX, ARAF, DENND4C, UBR4, TOX4, GOLGA5, SYNJ1, LUZP1, GEMIN4, PPM1F, CEP131, DNAJC13, GCC2, BEND3, GOLGB1, LRBA, ZNF516, KLC1, ANKHD1, RAF1, EHBP1, BAP1, HUWE1, YEATS2, TNIP1, BAG3, USP24, ALMS1, ELP6, CENPF, MGA, ZFYVE16, CIP2A, L3MBTL3, GEMIN5, IKBKG, CCT8, SHTN1, PSMD1, SAMD1, BRD4, ZBTB11, CDC23, NEK1, CCDC85C, MCM7, CUX1, ANKFY1, CSTPP1, CRYBG3, WDR62, CHD4, MYH9, TNRC6B, ABCD3, AHNAK, RPL38, TSHZ3, WDCP, PCNT, RAI14, NEK9, APC, ANKRD17, PLEC, GOLGA3, MRTFB, GCN1, RAPGEF6, MORC4, ZMYM2, RREB1, USO1, TP53BP2, TANGO6, BCOR, NUP214, RNF40, BCR, TRPS1, TPR, SPAG5, EPB41L3, HSPA6, VPS4B, ARID5B, ARHGAP21, ZBTB33, TET1, NOL4, ZCCHC8, KNL1, CRK, ZNF8, CLP1, NUP107, USP34, ZNF507, SPDL1, DVL2, ZGRF1, CHD3, S100PBP, PCM1, EPS15, OGT, RABEP1, MAP7D1, LRRC49, TBC1D4, BCORL1, MCCC2, BUB1B, SALL1, ZZZ3, RBM20, TASOR, CKAP5, PHF21A, DST, PCCA, RANBP2, GSE1, WDR26, RPS27L, CHD8, NDUFS7, ASCC3, SATB2, PPFIA1, UNC45A, SFMBT1, CEP44, PLEKHA5, IRAK1, TBC1D15, SLC16A1, UBR5, PXN, ZNF217, NAV1, SATB1, CAMK2G, MYCBP2, CAMSAP3, KEAP1, RPAP3, RAB3GAP2, CHD6, KIAA1671, DRG2, ERC1, MBIP, SIN3B, HAUS6, ICE1, ZBTB21, FLNB, KMT2B, BUB1, PALB2, E2F6, GIGYF2, RBM11, TBK1, IRS4, PPP6R1, TTC28, CHD7, HMG20B, SEC16A, CASP8AP2, ZEB2, ZNF536, RAPH1, PTPN13, INPP5F, JMJD1C, KDM1A, ZNF687, ATG2B, ZFHX3, KMT2D, GAPVD1, GPRASP2, SKA3, RPS11, ANKRD52, ACACB, KIF14, CRKL, EXOC4, KDM2B, L3MBTL2, BICD2, LMAN1, HDAC2, BRMS1L, RCOR2, PC, PRMT2IP, MECOM, ACACA, KIF20B, FBRS, DVL3, SALL2, TTC27, NUP88, HDAC1, DIAPH3, TPGS1, HIVEP1, CAMSAP1, VCPIP1, NXF1, HDAC5, FLNA, IRS2, SOX8, CIC, CCDC88A, GEMIN2, ZMYND8, ZNF318, ZBTB1, TXNL1, ANKRD28, RB1CC1, PYCR3, ZFHX4, CRTC1, CNOT12, ANAPC1, UTRN, RLF, PHF12, EIF4ENIF1, AMOT, SQSTM1, ZDBF2, RAD50, RABGAP1, DCP1A, DOCK7, TNRC6A, AKAP8L, PCCB, RESF1, IFT74, TBL1X, POLRMT, FAR1, TMF1, DSP, ZNF592, CSTF2T

Column: MO-018-D1MO00236H-s002.xlsx-LSD1_S0_1-Gene_names
Genes (526): CHD4, SERPINH1, CRTC1, LRRC49, POLRMT, MYCBP2, NEK7, PALD1, NXF1, RUVBL2, ZFHX4, DST, DCAF5, ATOX1, LRCH3, PIP5K1A, USP34, HAUS6, EDC4, VPS4B, ATRIP, CHD9, POGK, AIMP1, IPO8, SEC23IP, SATB2, BTAF1, PALB2, UBE2O, DCAF7, RIOK1, STRN, SOX8, TTC14, TTC28, ZRSR2, PTK2, FHOD1, GPRASP2, CRK, PSMC4, IFIT5, FBRS, IRS2, SIN3A, MACF1, NAV1, BUB1B, SMCR8, PYCR2, LUZP1, SATB1, RCOR3, PRDM2, GCN1, HECTD1, ARFIP1, KNL1, AHNAK, WDR62, CAMSAP1, RNF214, RBM11, MRTFB, KMT2B, PYCR3, ADNP, TP53BP2, GALK1, HDAC5, RAPH1, IFT74, CEP170, GOLGB1, LARP4, MYCBP, ZFYVE16, TBC1D4, TPR, HSPH1, TSHZ3, USP1, TET1, SPAG9, NDUFS7, STRN3, SHTN1, KIAA1671, ATP5F1A, DDHD1, PRMT2IP, FAM193A, RPRD2, SMC1A, WDR26, PEAK1, PSMD4, TUBB, UQCRC2, BEND3, ZMYM2, KIF18A, CEP131, SLC25A1, PCM1, SUPT20H, PCNT, TUBB6, NUP107, TECR, ZNF318, LMAN1, USO1, MT-CO2, KMT2D, DCP1B, DSP, PPM1F, MPHOSPH9, CUX1, ARHGEF10, ZBTB1, STRN4, HSPA6, GCC2, CDKAL1, KDM1A, USF1, TIMM50, CRYBG3, MCCC1, RPL23, AIMP2, KLC1, CDC7, CEP85, GNE, TIMM29, CSTF2T, MCM7, SPICE1, ANKHD1, E2F6, ZDBF2, MAGED1, AMOT, CDC23, ANKRD28, AKAP1, RABGAP1, METTL13, TNPO1, EPB41L3, UTRN, PASK, PIGK, MAGI1, ZC3H13, CHD7, RLF, EPB41, BCR, MECOM, S100PBP, KIF20B, ANKFY1, CCDC88A, PSMC2, MYO1B, ESYT2, ZFC3H1, GSE1, MICAL3, SPDL1, PRRC2B, NDUFA10, BRD4, CEP97, ELP6, NUP214, BUB1, LRBA, SQSTM1, WDR41, PRKAB1, OGA, AKAP12, YEATS2, R3HCC1L, DCP1A, BAP1, LIN9, PPP6R1, PSMC1, NEK9, RCOR2, KIDINS220, NEFM, KDM2B, CHD6, PLEC, DIMT1, SFMBT1, RAB3GAP2, ARHGAP21, OBI1, TNRC6A, BRMS1L, PTPN23, TUBB2B, GIGYF2, CDK5, ALMS1, ZNF8, PRPF6, PLEKHA5, PRPSAP1, PPFIA1, RAI14, CSTF2, CCDC85C, PEX14, IRS4, TBC1D15, ZGRF1, MCM4, DIAPH1, CRTC3, CRKL, MAPRE2, RNF40, DVL2, DYNC1H1, CAMSAP3, ERAL1, TNIP1, EXOC4, ZNF592, HDAC1, SYNRG, DCTN4, FASN, CEP44, PHF12, IRAK1, USP28, SNX1, GSTCD, EP300, SFSWAP, CENPF, CHD3, MTR, BRCA2, RREB1, PCCA, TXNL1, RANGAP1, RABEP1, CLPX, JMJD1C, SPTLC1, ANKRD52, LMNA, ARID5B, DENND4C, ZBTB33, POLR2B, COPB1, BAG3, CNOT12, PSMC5, KDM6A, RPL10, TDRD7, USP24, HDAC2, TBL1X, CD2AP, TAF5L, FAR1, HMG20B, MOCS3, UNC45A, PSME3, FBXO5, SALL2, SALL1, SCRIB, NCOR1, INPP5F, RCOR1, PTPN13, CSTPP1, NCLN, TASOR, PHF21A, DICER1, ATG2B, HIVEP1, NUP210, OFD1, DGCR8, NUP133, RASSF7, SLAIN1, NOL4, PSMD1, NPAT, MGA, IKBKG, RARS1, RNF20, TMF1, RUVBL1, PIH1D1, SEC16A, XPOT, CTBP1, HIRA, INPPL1, GAPVD1, APC, FLII, TUBB4A, BCORL1, COPG2, SKA3, TNRC6B, GATAD2B, RPS15A, NDUFS1, MGST3, PSMD11, AAK1, SPTLC2, LMNB1, RAB3GAP1, CCT8, RAPGEF6, TAF7, TRIP13, RANBP2, ZNF217, KLC2, INTS7, MCM8, HUWE1, LRRC40, SENP1, BICD2, PRPF8, ZMYM3, ZBED4, HSPB1, DNAJC11, ANKS1A, SUCLA2, BIRC6, ARHGEF2, RAD50, DYNC2I1, AURKB, FLNB, DNAJC13, ZC4H2, CAD, RBBP8, DVL3, CKAP5, ZZZ3, POLE, FAM91A1, SETDB1, PIK3R4, CHD8, UBR5, EIF2AK1, ATF3, ELP1, RESF1, ZNF516, SIN3B, KEAP1, ACACA, TUBB4B, ECD, DCTN2, TACC3, STUB1, GEMIN2, SKA1, MIS18A, MAP7D1, MTA1, MCM3AP, CHEK1, PDXDC1, EPS15, SLK, SAMD1, EIF4ENIF1, PC, SRP68, ZEB2, XRN1, KDM5A, ABCD3, NUP188, CLP1, SLC16A1, DOCK7, GIT2, CIC, RPAP3, PXN, VCPIP1, WWOX, MYH9, ANKRD17, GEMIN5, CEP192, NPLOC4, ZBTB21, MED27, ZNF507, RANBP9, POM121, TPGS1, SPART, RAD51, RAF1, CCP110, GOLGA5, MAP1B, SYNJ1, SLC25A11, SPAG5, TTC27, ERCC6L, L3MBTL3, ASCC3, PRKDC, KIF14, RPLP2, TOX4, ICE1, OSBPL11, BACH1, AFTPH, TFCP2, DIAPH3, NFXL1, GOLGA3, TANK, CASP8AP2, FARSA, HOMEZ, TCF3, RBL1, TBK1, TTK, GAK, PSMC3, THAP4, NCOA1, GOPC, DRG2, OGT, TASOR2, SYAP1, AP3M1, CIP2A, AFDN, TNIK, NUP88, MORC4, SRGAP2, AKAP8L, NAMPT, MCCC2, VPS4A, FXR2, ATP2B1, TRPS1, WDCP, WDR6, NSFL1C, TANGO6, CAMK2G, SNRPD1, ANAPC1, NCAPH, KIF15, CNOT1, IRF2BP1, UBR4, RBM20, PCCB, RFLNB, ARAF, USP9X, ERBIN, ACACB, GEMIN4, HSDL2, ERC1, SKIC2, RUFY1, EHBP1, FASTKD5, KTN1, BCL7A, NUP205, MYBL2, AFG3L2, AGK, STRIP1, VPS13C, RB1CC1, ZCCHC8, NEK1, FLNA, PHACTR4, RPL38

Column: MO-018-D1MO00236H-s002.xlsx-LSD1_S0_2-Gene_names
Genes (446): CHD4, TTC14, PEAK1, CCDC88A, ERBIN, MAP7D1, ANKRD28, OFD1, ANKHD1, PRKAB1, HUWE1, NSFL1C, ANKRD17, GIT2, L3MBTL3, KMT2D, BCORL1, GOLGA5, SKA3, CHD6, DST, PSMD11, PRDM2, PPP6R1, HIVEP1, POLRMT, SLC25A1, ZCCHC8, ATP5F1A, EPB41L3, AGK, NFXL1, ANKFY1, ICE1, SKIC2, MYCBP2, CCT8, TP53BP2, SYNJ1, RUFY1, ZNF318, DIMT1, NAV1, FLII, FAR1, ATP2B1, TUBB, AKAP12, RAPH1, CIP2A, PSMC2, VPS4A, TXNL1, SAMD1, DVL2, CHD8, SENP1, MCM7, PIGK, MRTFB, CD2AP, MICAL3, DYNC1H1, PPM1F, BAP1, SNRPD1, ANKRD52, TTC27, EIF4ENIF1, KMT2B, NEFM, PALB2, CDC7, NUP214, TRIP13, PC, BRMS1L, FARSA, PCCA, AHNAK, VCPIP1, TECR, MT-CO2, AFDN, VPS4B, KDM2B, NOL4, ERAL1, AIMP1, BIRC6, NDUFS7, TMF1, CEP131, SPART, EIF2AK1, RREB1, ELP6, ACACB, ARHGEF2, TDRD7, FLNA, BAG3, AURKB, MORC4, LRRC40, ZNF592, ZBTB21, CAMSAP3, STRN, POM121, EPB41, ZBED4, PRRC2B, CRKL, PXN, PLEC, HSPA6, ZBTB1, CAMK2G, RABEP1, CEP44, SLC25A11, RAD51, GEMIN4, FLNB, RBM20, BCL7A, TTC28, DCTN2, SKA1, PTPN13, AIMP2, ZMYM3, PCM1, CSTF2T, MOCS3, TAF5L, HMG20B, NUP188, ELP1, ALMS1, GNE, ERC1, HOMEZ, TRPS1, ZC4H2, DIAPH3, YEATS2, DCP1B, TBC1D4, TBL1X, ARAF, PSMC4, CEP192, NUP205, SPTLC2, ATF3, SEC23IP, RAI14, KDM1A, MYBL2, MGST3, TFCP2, STRN4, AFTPH, GSTCD, USP24, CEP170, DDHD1, SALL2, LRCH3, TSHZ3, ANAPC1, OBI1, NDUFS1, RUVBL1, GALK1, TUBB4B, WDR41, MIS18A, WDCP, ZDBF2, STUB1, ZNF516, AKAP8L, CHEK1, CCDC85C, RAPGEF6, SEC16A, NCLN, TCF3, DCAF5, RPL10, AP3M1, INPPL1, PHF12, RAF1, DYNC2I1, ZNF8, ZFHX4, SLK, MYO1B, SLAIN1, PSMC3, UBE2O, ABCD3, LIN9, ZFC3H1, USF1, CEP97, KIF18A, SATB2, KEAP1, LRBA, SPAG5, PSME3, HDAC5, AKAP1, SOX8, LMNB1, SPICE1, RCOR3, ARID5B, BUB1B, CHD3, RFLNB, SPAG9, PLEKHA5, XRN1, RASSF7, TIMM50, S100PBP, MCCC1, NUP88, STRIP1, UNC45A, GSE1, KLC1, CDC23, SIN3B, ACACA, IRF2BP1, RNF20, TPR, EDC4, RAD50, SQSTM1, COPB1, SYAP1, CSTPP1, ZEB2, TUBB2B, R3HCC1L, TACC3, CHD9, RESF1, LMAN1, LRRC49, IFT74, POLR2B, TIMM29, WDR62, CCP110, ATOX1, AMOT, IRS2, DCTN4, DCP1A, RBM11, ARHGEF10, ZFYVE16, HAUS6, GIGYF2, TASOR, ZMYM2, VPS13C, TET1, RB1CC1, DSP, DVL3, EPS15, RANBP2, RLF, ASCC3, USP34, SATB1, DENND4C, RPLP2, SHTN1, STRN3, BACH1, MCM8, MYH9, UTRN, TBC1D15, OGT, CLP1, PTK2, APC, TANK, WDR26, NDUFA10, CLPX, FAM91A1, BICD2, BUB1, MTR, CAMSAP1, PEX14, HDAC2, KIF15, UBR5, PSMD1, DNAJC11, MTA1, TBK1, PTPN23, NUP210, CAD, INTS7, DOCK7, POLE, MECOM, MGA, WWOX, ZRSR2, CRTC3, MAP1B, IRAK1, PIK3R4, ZZZ3, CKAP5, UBR4, PPFIA1, ARHGAP21, MAGI1, ZNF217, SERPINH1, CASP8AP2, SCRIB, RBL1, KIF20B, INPP5F, KLC2, PIP5K1A, PSMC1, TPGS1, CRTC1, PRKDC, NEK1, RCOR1, SPTLC1, PDXDC1, SFMBT1, CRYBG3, NEK9, CRK, PYCR3, FASN, MED27, RCOR2, TTK, MYCBP, NXF1, PCCB, E2F6, NUP107, PSMD4, BCR, GOLGA3, RABGAP1, FBXO5, CHD7, PRPSAP1, SMCR8, NPAT, ATG2B, FXR2, GEMIN5, MCCC2, CDKAL1, COPG2, WDR6, GPRASP2, PCNT, PRMT2IP, FAM193A, TAF7, SLC16A1, NAMPT, RPL38, LUZP1, HSPB1, FBRS, TNRC6B, DNAJC13, GCC2, XPOT, SPDL1, PHACTR4, ANKS1A, OSBPL11, GOPC, SRGAP2, NUP133, CTBP1, KTN1, TANGO6, KIF14, RAB3GAP2, CENPF, TNRC6A, TNIP1, ZNF507, PHF21A, GAPVD1, IRS4, RBBP8, MACF1, CUX1, RNF40, GCN1, ECD, EXOC4, USO1, HIRA, KNL1, DRG2, IFIT5, BRCA2, CNOT12, ZGRF1, USP1, PALD1, IKBKG, PSMC5, BEND3, EHBP1, KIAA1671, IPO8, NEK7, GOLGB1, ZBTB33, GEMIN2, RPAP3, METTL13

Column: MO-018-D1MO00236H-s002.xlsx-HDAC1_S0_1-Gene_names
Genes (502): PSMD1, EPS15, SFMBT1, CRYBG3, RPAP3, NUP214, RREB1, TP53BP2, NUP188, FLNA, DSP, QSER1, ZBTB21, ECD, PHF23, KIF11, BOD1L1, ASXL2, SATB2, NEK9, GOLGB1, ABL2, LMAN1, TPR, GMPPA, ZNF217, ZFHX3, ZGRF1, TET2, RPS27, CRKL, NEK1, CCDC12, C9orf40, NRBF2, SLC16A1, TTC1, UBE3A, NXF1, NUMBL, BTAF1, NUP205, EPS15L1, NOB1, RBBP7, MAP1B, ZNF507, DROSHA, NUMB, MRE11, SUMO1, TBL2, ANK3, ARHGAP17, DOCK7, RPS27L, GCC2, RPL38, STK4, ANKRD17, ZMYM6, RARS1, ATRX, BBX, TUBB4A, CAMK2G, POM121C, MECOM, DGCR8, GEMIN4, GOLGA3, FLNB, GATAD2A, DDX11, LENG8, ZNF608, GPHN, MCM8, MED17, HCFC1, CLCC1, EPB41L3, PALB2, ATXN2L, PFDN2, CIC, LRRFIP1, OTUD4, MIDEAS, ERC1, RCOR2, DYNC1LI1, STK38, TBK1, PHF12, SRPRA, ANKFY1, CAMSAP1, GIGYF2, KIDINS220, IFT74, USO1, SYNJ1, TNIK, TACC3, JUP, SLK, RAD50, SIN3A, SUDS3, PCM1, RNF20, DIAPH3, CCT6A, SAP30BP, DCP1A, NSF, TNRC6B, NF1, KDM5A, WDR62, RPS11, SEC16A, TXLNG, MGA, VAPB, CASP8AP2, UNC45A, EIF4G3, EIF4ENIF1, PPFIA1, DRG2, MRTFB, ZDBF2, NCOA7, SCML2, GYG1, GFPT1, ZBTB1, BACH1, WDR6, FAM91A1, NEFM, IARS2, MTA2, PCCA, RB1CC1, PRPF6, MYCBP2, ZMYM2, CIP2A, RABGAP1, TTC27, SPAG9, USP9X, IKBKG, PSMD4, CEP55, ZNF609, TJP1, PYCR3, GCN1, CHD8, HSPB1, INPP5F, BRSK2, TSHZ3, ANKS1A, L3MBTL2, CCT4, RAD51, CDK5RAP2, ZNF521, ARID5B, DNAJC13, PLEC, BIRC6, GEMIN2, BCOR, RCOR1, SETX, PHF21A, EHBP1, RABEP1, KEAP1, FHOD1, ZNF536, POLR2B, KANSL3, YEATS2, FARSA, NUP88, OSBPL11, MORC4, POLRMT, LRRC49, PDXDC1, TBC1D15, SRCAP, RPS15A, CHD7, FASN, PLEKHA5, PTPN13, HUWE1, WWOX, PGRMC2, XRN1, ACACA, VCPIP1, CAST, IRS4, NUP107, TNIP1, E2F6, MAT2A, MTA1, SKA3, CDK13, KIF14, AAK1, ANKRD28, PCNT, AKAP1, NAV1, VPS4B, ZNF687, SIN3B, ZMYM3, ZNF318, ABCD3, WDR44, NCOR1, BAG3, ARID4A, JMJD1C, CDC23, KNL1, GCLM, HIVEP1, AP3B1, TAF5, ZBTB9, ARFIP1, UBR5, NCOR2, NDUFA10, TRIP13, BRCA2, CCDC85C, CSTF2T, ZHX3, ELP4, PXN, KDM6A, NFAT5, KMT2B, TPM4, PPM1F, LARP4, RUFY1, RNF214, ADD1, CAMSAP3, DENND4C, PRMT2IP, TASOR, MBIP, COPG2, PFDN6, FAM120A, MIER3, AFG3L2, CUX1, NDUFS7, RCOR3, ZEB2, COPS5, USP24, KDM2B, OBI1, MCCC1, ZNF8, KDM3B, TRPS1, AMOT, SPDL1, CSTF2, CTTNBP2NL, SUCLA2, HM13, TAF6L, DICER1, AP3S1, DYNC1H1, TTC28, TXLNA, EPB41, ENAH, SYNRG, RBBP8, GOLGA5, KIAA1671, SHTN1, HDAC1, APC, SQSTM1, TJP2, ZC3H14, FAR1, SEC23IP, TECR, ZZZ3, BRIP1, UBR4, DVL3, BAP1, ANKHD1, SALL2, CRTC1, TANGO6, KDM3A, UBE2O, ARHGEF12, KLC2, IRAK1, CKAP5, TAF4, DIDO1, RPL13, UTRN, NBEA, HDAC5, ALMS1, DVL2, OGT, BUB1B, EPB41L2, PHACTR4, GAPVD1, LZTFL1, NCOA1, EP400, ACACB, HECTD1, CENPH, SOX8, SAP130, RAB3GAP2, MAP7D1, KTN1, KMT2D, SMC1A, OIP5, BRAP, KIF5B, TACC1, ZCCHC8, MAPRE2, ZNF516, PEAK1, ANLN, KLC1, CLP1, ADNP, SPEN, RBM11, NEK7, CEP44, DLGAP5, IRS2, PCCB, GPRASP2, EXOC4, BUB1, TAF7, CENPF, RAB11FIP1, TFDP1, SPAG5, ZFHX4, WNK1, ZBTB11, RBM20, AKAP12, RANBP2, SFSWAP, TBC1D4, RING1, N4BP1, CCT5, TET1, CUL1, TOX4, ASCC3, CHD4, CCT8, PPP6R1, SALL1, LRBA, RPL27A, TPGS1, PTPN23, MCM7, RAPGEF6, BEND3, SYAP1, CSTPP1, RAF1, TNRC6A, ZFYVE16, BCR, TTK, GEMIN5, CNOT12, FBRS, PC, SKA1, ATG2B, IRF2BP2, BRMS1L, RLF, ZNF579, NPAT, NCOA2, MCCC2, PNN, PRRC2B, CACTIN, KDM1A, EIF3H, ZMYND8, ARPC1B, GPRIN1, DST, MAP7D2, S100PBP, SNX1, PREB, SRGAP2, CEP192, BICD2, POLH, FBXO5, EP300, TRIP6, MAP7D3, ZBTB10, GAB1, LUZP1, ARID4B, HAUS6, WDCP, GSE1, SCYL2, MBD3, AHNAK, ZNF592, SPART, NISCH, CRK, BCAS3, RANBP3, GATAD2B, SATB1, PCGF6, AKAP8L, DDX20, PFKM, MYH9, CCT2, RAI14, MTA3, RAB3GAP1, DOT1L, BPTF, CCT7, ARAF, AFDN, ZHX2, TMF1, CEP131, CEP170, CD2AP, CHD3, KIF20B, HMG20B, KIF15, TCP1, ARHGAP21, CDYL, ZBTB33, BRD4, ZBTB40, RAPH1, MIER1, TBL1X, RNF40, RPL23, HSPA6, ELP6, RERE

Column: MO-018-D1MO00236H-s002.xlsx-HDAC1_S0_2-Gene_names
Genes (432): WDR6, EIF4ENIF1, ZFHX4, ZMYM2, BCOR, POLH, TET2, LRRFIP1, CCT2, JMJD1C, MYCBP2, RAB11FIP1, L3MBTL2, CHD8, ZBTB21, DRG2, TAF4, SPART, FBRS, BRMS1L, ALMS1, TJP2, WNK1, ARHGAP17, SKA1, ZFYVE16, UBE3A, SATB2, ZHX3, ZNF521, CHD3, TNIP1, PHF23, TPGS1, CD2AP, ZEB2, NUP107, CASP8AP2, MTA1, MCCC1, PLEKHA5, TNRC6A, VPS4B, KMT2D, USP24, HM13, PCNT, CCDC85C, PHF12, ERC1, RAF1, ATRX, TNIK, MTA3, LRBA, ARID4A, USO1, PC, ACACB, NEFM, ASXL2, PPM1F, CLCC1, EXOC4, GPRIN1, RAPGEF6, OBI1, CIC, MCM8, IRAK1, NRBF2, RB1CC1, UBE2O, CEP170, KDM6A, BAP1, CRK, ZNF608, GCN1, TACC3, ACACA, POLRMT, MRTFB, GOLGA3, KDM1A, ANKFY1, HAUS6, RCOR2, KNL1, PPP6R1, IRS2, MAP1B, KIF5B, CENPF, ZNF592, TTC27, KANSL3, CHD4, CAMSAP1, TPM4, UNC45A, SIN3A, ZZZ3, MCCC2, ANKRD28, RPS15A, NUP88, STK4, RERE, DGCR8, BRCA2, SYNJ1, PSMD4, AAK1, SUDS3, BIRC6, NEK9, ZBTB10, BBX, BCR, ANKRD17, ARID5B, MBD3, CEP55, ZFHX3, CRYBG3, IRF2BP2, IKBKG, TXLNG, PTPN23, ARFIP1, RABGAP1, ZNF318, DCP1A, PTPN13, INPP5F, FAR1, NXF1, TTC28, PYCR3, NCOA2, ZDBF2, DOT1L, RAI14, CDYL, GAPVD1, MORC4, ZHX2, SRGAP2, FAM91A1, SPDL1, DNAJC13, TBC1D15, LZTFL1, WWOX, GYG1, HDAC1, CCT8, CLP1, ZNF516, HECTD1, PALB2, GEMIN5, CEP44, TRPS1, NDUFS7, NUMBL, NEK1, NCOR2, LRRC49, ARHGAP21, ZNF579, GOLGA5, BAG3, SFMBT1, RNF40, PCM1, ZNF687, RAD50, RABEP1, SLK, CEP131, NEK7, LARP4, NAV1, RBBP8, PEAK1, CTTNBP2NL, NCOA7, HIVEP1, TACC1, BUB1B, PREB, SUMO1, TAF5, OIP5, IFT74, RING1, EIF3H, FASN, SAP130, NUMB, GCLM, LMAN1, GOLGB1, GEMIN4, DVL3, GIGYF2, ZNF507, PXN, MAP7D3, RPL38, TBC1D4, GCC2, NDUFA10, HCFC1, CENPH, RPS27, MIDEAS, KIF14, PCCB, CRKL, BEND3, RCOR1, DENND4C, FLNA, BTAF1, CSTF2, TBK1, CUX1, GFPT1, KIF11, GEMIN2, TBL1X, SPAG9, NUP214, ELP6, GMPPA, EP300, GATAD2A, EPB41, SIN3B, CDK5RAP2, MIER3, BRAP, MYH9, AKAP12, PCCA, ATXN2L, RBM11, AFDN, TAF6L, BRD4, SNX1, CIP2A, SYAP1, CSTF2T, GAB1, CCT6A, PCGF6, DST, UTRN, KIF20B, KEAP1, ANKS1A, NPAT, NFAT5, PHACTR4, BUB1, XRN1, AKAP1, RPS11, APC, AP3B1, PRMT2IP, TSHZ3, TTK, ECD, NF1, ZBTB9, GSE1, EPS15, BCAS3, GPHN, RREB1, GATAD2B, NBEA, PFDN6, ELP4, RBBP7, TNRC6B, RANBP3, EP400, NOB1, SATB1, RAB3GAP1, TBL2, MCM7, ZNF8, ZNF609, KLC2, TTC1, SHTN1, MECOM, ZBTB33, RPL13, KIDINS220, CCT5, ENAH, PRPF6, RAPH1, EHBP1, FBXO5, ZNF536, CNOT12, TASOR, CUL1, CSTPP1, SOX8, NCOR1, KLC1, TFDP1, ZMYND8, DIDO1, MTA2, MAP7D2, COPS5, RCOR3, SALL1, RPL23, YEATS2, FLNB, HSPA6, RANBP2, ZC3H14, TOX4, TPR, CCT4, USP9X, ARHGEF12, NCOA1, AHNAK, RBM20, HSPB1, CCT7, CKAP5, HDAC5, SEC23IP, EPB41L2, KDM2B, PLEC, VCPIP1, AMOT, ATG2B, SYNRG, RAD51, ADNP, MRE11, RAB3GAP2, KDM5A, RPS27L, ZBTB40, DIAPH3, ARPC1B, SCYL2, CDC23, KMT2B, CRTC1, SLC16A1, S100PBP, NISCH, UBR5, RARS1, COPG2, DOCK7, PPFIA1, HMG20B, SAP30BP, EPB41L3, DSP, LUZP1, MAP7D1, CAMSAP3, TP53BP2, TANGO6, ADD1, ARAF, ASCC3, UBR4, ABCD3, ZBTB11, ZMYM6, POM121C, RPAP3, ZMYM3, TJP1, SQSTM1, FHOD1, ZBTB1, TCP1, PHF21A, MBIP, KIAA1671, TMF1, MIER1, E2F6, TET1, IRS4, BICD2, ZCCHC8, RUFY1, EPS15L1, OGT, SKA3, OTUD4, JUP, OSBPL11, SRCAP, LENG8, CAMK2G, CCDC12, GPRASP2, ZGRF1, STK38, KIF15, PDXDC1, MGA, PNN, DVL2, ZNF217, RLF, SPAG5
